Gene lists read by software from the paper's tables and supplementary files (Rummagene). Names were converted to human gene symbols, whatever the organism studied; row order is not kept.

Genes (5): TRPC3, TRPC1, TRPC6, TRPC5, TRPC4
Column: v1.xml-Table_1-TRPC_Isoform

Paper: PMC3307128
